Source: Rummagene, which extracts columns of genes from supplementary tables. Genes are given as human symbols even where the study used another organism, and not in the table's order.

Genes (445): ABCA12 ABCD3 ACOT7 ACSBG1 ACSL3 ACTG2 ADGRB3 ADGRG1 ADGRL4 ADK AGAP1 AGBL1 AGPS AKAP6 AKAP7 ALDH9A1 ALDOA AMMECR1 ANKS1B ANO2 APOLD1 ARFGEF3 ARHGEF28 ARID1B ASIC2 ATP6V0D1 BAALC BABAM2 BAGE BAGE3 BLOC1S3 BMAL2 BOD1L1 BPIFB4 BRD3 BRD3OS BTN3A2 C10orf90 C12orf42 CACNA1E CACNA2D3 CACNB2 CAMTA1 CAPN14 CARMIL1 CATSPERZ CCDC125 CCDC34 CCDC77 CCNB3 CCSER1 CD99L2 CDC14B CELF4 CEP70 CFAP54 CHCHD6 CHD7 CHIC1 CIPC CKAP2L CLEC18C CLSTN2 CLTB CMPK2 CNBD1 CNGB1 CNIH4 CNPY1 CNTN5 CNTNAP2 CNTNAP4 COG5 COL4A4 CPAMD8 CPQ CREB5 CRTAM CRYBA4 CRYGN CSGALNACT1 CSNK1G1 CTNNA2 CTNNA3 CUL5 CXXC1 CYFIP1 CYP2A7 CYP2C19 CYP3A43 DAO DCC DCLRE1C DCUN1D4 DDB2 DDX47 DIABLO DIP2C DMGDH DNAI3 DNAJC15 DOCK11 DOK6 DYNC2H1 EDAR EFHC1 EIF3H ELAVL2 ELP2 EPC2 ETHE1 ETV6 FABP6 FAM131A FAM171A1 FAM227A FAM53B FAM81A FARP1 FBN2 FBXO38 FCRL4 FERRY3 FHIP1A FLNB FMC1-LUC7L2 FMNL3 FOXP4 FRMD4A FRMPD4 FSBP GAB2 GABBR2 GALNTL6 GAP43 GCSAML GLA GLIS1 GMEB1 GNRH1 GOLM1 GOLPH3L GOPC GRAMD1C GRHL3 GRID1 GRID2IP GRIK4 GRIP1 GRM5 GSDMD GSN GSS GTF2H4 GTF3C1 GYS2 HAUS2 HECTD4 HECW2 HERC1 HFM1 HIPK2 HIVEP2 HMGCLL1 HS3ST2 HS3ST4 HS6ST3 IDH1 IFITM10 IL17RD ILKAP INPP5B INPP5D INPP5F INSL5 IQGAP2 IQSEC2 ITGA1 ITGBL1 JADE3 JMY JPH1 KAZN KCNH1 KCNH5 KCNH7 KCNJ6 KCNK9 KDM5B KIF5C KLK14 KRT86 KSR1 LARGE1 LDLRAD3 LDLRAD4 LIN54 LONP2 LPA LPIN3 LPP LRMDA LRP1B LRRN1 LRRTM4 LTBP1 LUC7L2 LYST LYZL1 MAML3 MAP3K4 MAP6 MAPK4 MATN2 MCM8 MCU MDC1 ME1 ME2 MEAF6 MEAK7 MEGF10 MEST METAP1 MICAL2 MINDY3 MINDY4 MMEL1 MPHOSPH8 MRPL37 MRTFA MT-ND5 MTMR10 MTMR8 MTUS2 MYH15 MYO1D NAA25 NAPSA NBAS NBEAL2 NCOA7 NECTIN1 NEDD4L NFATC2 NFIA NFIX NFKB1 NIPSNAP1 NME9 NOL8 NR1H2 NR1I2 NYNRIN OCA2 OPCML OPHN1 OPTC OTOGL P3H2 PADI2 PALLD PALM2AKAP2 PAPPA2 PARD3 PARP12 PAX2 PBOV1 PCDH15 PCSK5 PDE11A PDE1A PDE8B PHACTR1 PHF19 PHLPP2 PIGU PKP1 PLCB4 PLCE1 PLCL1 PLCXD2 PLD1 PLEK PLGLB2 PLIN1 POFUT2 PON1 POU2F2 PPIG PPM1D PPP1R14C PPP1R36 PPP2R2A PRDM16 PRKCA PRSS53 PTPN18 PTPRA PTPRM PTPRS QDPR RAB18 RAB2A RAD54B RAPH1 RARB RASEF RBFOX1 RBM39 RBM46 RBMS3 RFC1 RFX2 RGS3 RIC1 RNF10 RNF150 ROS1 RPF2 RPL36A-HNRNPH2 RPTOR RRAGD RREB1 RTN3 RYR3 SASH1 SCFD2 SCMH1 SCN11A SCN7A SCNN1B SDK1 SEC14L3 SEC16B SEMA5A SEMA6D SGIP1 SGMS1 SH3RF3 SLC10A1 SLC17A1 SLC22A23 SLC25A19 SLC26A5 SLC38A8 SLC5A10 SLC9A9 SMAD1 SMARCC1 SMCHD1 SMOC2 SNTG2 SNX25 SOBP SORL1 SPANXN1 SPANXN3 SPATA12 SPATA16 SPATA9 SPIDR SPINK4 SPOCK1 SPTBN4 SQOR SRGAP2 SSR3 ST6GALNAC3 ST7 ST8SIA5 STAT3 STAT5B STS STXBP4 SUGCT SUMF1 SUSD4 SYNE2 SYT16 SYTL5 TAFA1 TAFA4 TAMM41 TBC1D9 TBX5 TCAF1 TEX11 TEX264 TGFBR1 TGFBR2 THOC5 TIMM23 TIMM23B TLL2 TMEFF2 TMEM120B TMEM176B TMEM178B TMEM185A TNIP1 TOX TPD52L1 TPRG1 TPTE TRAPPC1 TRAPPC9 TRIM67 TRPS1 TSLIG3B TSPAN15 TTYH3 TULP4 TUT4 UBN1 UFL1 UNC13C USP21 USP6 VAV2 VPS33A VRK1 VSTM4 VWA5A VWA8 VWF WDPCP WDR27 WDR70 WDR81 WDR88 WIPF3 WNT7A XKR6 XPR1 YES1 ZFHX3 ZFYVE9 ZMAT4 ZNF17 ZNF350 ZNF442 ZNF548 ZNF587 ZNFX1
Column: ppat.1013087.s008.xlsx-1B_Integration_Sites_Day_126-gene

Paper: PMC12251285
